Paper: PMC5343964
Source: Rummagene, which extracts columns of genes from supplementary tables. Genes are given as human symbols even where the study used another organism, and not in the table's order.

Column: ijms-18-00430.nxml--Gene_Symbol
Caption: as a template. Nucleotide sequences of the primers used for RT-PCR are shown in **Table 3**  List of primers used for RT-PCRForwardBcl-2BaxTNFSF9ADMRAPPTNFRSF12APDGFAPCDHAC1NALP10GNG3ATP6AP2SPG21DEDDBAG5HSPB1IGFBP3MELKIFI44LSHMT2GJB2ZFP36L2CAV1GPRC5ALAD1ACOT7SAA4GAPDH
Genes (26): ACKR5 ACOT7 APP ATP6AP2 BAG5 BCL2 CAV1 DEDD GAPDH GJB2 GNG3 GPRC5A HSPB1 IFI44L IGFBP3 LAD1 MELK NLRP10 PCDHAC1 PDGFA SAA4 SHMT2 SPG21 TNFRSF12A TNFSF9 ZFP36L2
